Paper: PMC6281671
Gene lists read by software from the paper's tables and supplementary files (Rummagene). Names were converted to human gene symbols, whatever the organism studied; row order is not kept.

Column: 41398_2018_306_MOESM4_ESM.xlsx-Table_S3-Unnamed_1
Caption: p < 0.05 strongly enriched for central nervous system development, neurogenesis and gliogenesis (Fig. **S3**)  Table S3
Genes (576): A2M, AARS1, ABAT, ABHD10, ABR, ACAT1, ACAT2, ACO2, ACOT7, ACTG1, ACTN1, ACTR1A, ACTR2, ACTR3, ADD1, ADD2, AFG3L2, AHCY, AHCYL1, AK1, AKR1B1, ALB, ALCAM, ALDH1A1, ALDH2, ALDH4A1, ALDH5A1, ALDH6A1, ALDH7A1, ALDH9A1, ALDOA, ANK2, ANXA5, ANXA6, AP2A1, AP2B1, AP2M1, AP2S1, AP3B2, APOA1, APOO, AQP4, ARF3, ARHGDIA, ARL6IP1, ARL8B, ARPC1A, ARPC2, ARPC3, ARPC4, ATL1, ATP1A3, ATP1B1, ATP1B2, ATP2A2, ATP2B2, ATP5F1A, ATP5F1B, ATP5F1C, ATP5F1D, ATP5F1E, ATP5ME, ATP5MF, ATP5MG, ATP5MJ, ATP5PB, ATP5PD, ATP5PF, ATP5PO, ATP6AP1, ATP6V0A1, ATP6V0C, ATP6V0D1, ATP6V1A, ATP6V1B2, ATP6V1C1, ATP6V1D, ATP6V1E1, ATP6V1F, ATP6V1H, BASP1, BCAN, BIN1, BSG, C1QBP, CA1, CA2, CACNA2D1, CADM2, CADM3, CALB2, CALM3, CALR, CAMK2A, CAMKV, CAND1, CANX, CAP1, CAP2, CAPZA2, CAPZB, CBR1, CCT2, CCT3, CCT4, CCT6A, CCT7, CCT8, CD200, CD47, CD59, CD81, CD9, CDC42, CDH13, CEND1, CFL1, CISD1, CKB, CKM, CKMT1B, CLASP2, CLDN11, CLTA, CLTB, CLTC, CLU, CMPK1, CNDP2, CNP, CNRIP1, CNTN1, CNTNAP1, COL1A1, COL1A2, COPS2, CORO1A, COTL1, COX4I1, COX5A, COX5B, COX6A1, COX6B1, COX6C, COX7A2, COX7C, COXFA4, CPLX2, CPNE6, CRYAB, CRYM, CS, CSRP1, CTNNA2, CTNNB1, CTNND2, CTSD, CYC1, CYCS, CYFIP2, CYRIB, DBI, DBN1, DCLK1, DCTN1, DCTN2, DCTN3, DCXR, DDAH1, DDAH2, DLAT, DLD, DLG4, DLST, DNAJC5, DNM1, DNM1L, DPP6, DPYSL2, DPYSL4, DPYSL5, DSTN, DYNC1H1, DYNLL2, ECH1, ECHS1, EEF1B2, EEF1G, EEF2, EHD3, EIF4A2, EIF4H, EIF5A, ENO2, ENOPH1, ENPP6, EPB41L3, ESD, ETFA, EZR, FABP3, FABP5, FABP7, FARSB, FASN, FBXO2, FH, FIS1, FKBP1A, FSCN1, GABARAPL2, GANAB, GAP43, GAPDH, GATD3, GDA, GDAP1, GDI1, GFAP, GLO1, GLS, GLUD1, GLUL, GMFB, GNAO1, GNAQ, GNAZ, GNB1, GNG2, GNG3, GNG7, GOT1, GOT2, GPD2, GPI, GPM6A, GPM6B, GSN, GSR, GSTM3, GSTO1, GSTP1, H1-4, H2AX, H2BC14, H3-3B, H4C16, HACD3, HADH, HADHA, HAGH, HBA2, HBB, HINT1, HK1, HNRNPA2B1, HNRNPC, HNRNPD, HNRNPK, HNRNPL, HNRNPU, HPCA, HPRT1, HSBP1, HSP90AA1, HSPA12A, HSPA8, HSPA9, HSPD1, HSPE1, HSPH1, ICAM5, IDH2, IDH3A, IDH3B, IGSF8, IMMT, IPO5, ISOC2, KPNB1, KRAS, L1CAM, LANCL1, LANCL2, LASP1, LDHB, LGALS1, LHPP, LRPPRC, LSAMP, LY6H, MACF1, MAG, MAOB, MAP1B, MAP1LC3A, MAP1LC3B, MAP2, MAP2K1, MAP6, MAPK1, MAPRE3, MAPT, MARCKS, MARCKSL1, MATR3, MBP, MDH1, MDH2, ME3, MGLL, MGST3, MIF, MOG, MT-ATP6, MT-CO2, MT-ND2, MT1G, MT3, MTPN, MYADM, MYH10, MYL12B, MYL6, MYO5A, NAP1L1, NAPB, NAPG, NCAM1, NCAM2, NCAN, NCDN, NCKAP1, NDRG1, NDRG2, NDRG4, NDUFA10, NDUFA13, NDUFA2, NDUFA5, NDUFA6, NDUFA9, NDUFAB1, NDUFB10, NDUFB4, NDUFB6, NDUFS1, NDUFS2, NDUFS3, NDUFS4, NDUFS5, NDUFS6, NDUFS7, NDUFS8, NDUFV1, NDUFV2, NEDD8, NEFM, NEGR1, NFASC, NIPSNAP1, NIPSNAP2, NME2, NNT, NONO, NPEPPS, NPM1, NPTN, NRCAM, NRGN, NSF, NUTF2, OGDH, OLA1, OMG, OPA1, OPCML, OTUB1, OXCT1, P4HB, PACSIN1, PAFAH1B2, PAK1, PALM, PARK7, PCBP2, PCMT1, PDE2A, PDHA1, PDHB, PDIA3, PDXK, PDXP, PEA15, PEBP1, PFKP, PFN1, PFN2, PGAM1, PGD, PGK1, PGM1, PGM2L1, PHB1, PHB2, PHF24, PHGDH, PHYHIP, PIN1, PIP4K2A, PKM, PLCB1, PLEC, PLP1, PLXNA1, PMP2, PPIA, PPIB, PPP1CB, PPP1R7, PPP2CA, PPP2R1A, PPP2R2D, PPP2R5D, PPP2R5E, PPP3CA, PPP3R1, PRDX1, PRDX3, PRDX5, PRDX6, PRKACB, PRKAR2B, PRKCB, PRKCE, PRKCG, PRNP, PRPS1, PRRT2, PRXL2A, PSAP, PSAT1, PSD3, PSMD13, PSMD2, PTGES3, PTMS, PTPA, PTPRZ1, PURA, PYGB, QDPR, RAB11A, RAB2A, RAB3A, RAB5C, RAB7A, RALA, RAN, RAP1B, RAP1GDS1, RAP2A, REEP5, RHOA, RNH1, ROCK2, RPL6, RPLP2, RPS10, RPS13, RPS16, RPS5, RPSA, RTN1, RTN3, RTN4, RUFY3, S100A1, S100B, SAR1A, SCCPDH, SCRN1, SDHA, SERPINA1, SFXN1, SH3BGRL3, SH3GL2, SH3GLB2, SIRPA, SIRT2, SKP1, SLC12A5, SLC17A7, SLC1A2, SLC1A3, SLC25A11, SLC25A12, SLC25A22, SLC25A3, SLC25A6, SLC2A14, SLC3A2, SLC4A4, SLC8A2, SNAP25, SNAP91, SNCA, SNCG, SOD1, SOD2, SPTAN1, SPTBN1, SRI, ST13, STIP1, STMN1, STX1B, STXBP1, SUCLA2, SUCLG1, SULT4A1, SV2A, SV2B, SYN1, SYN3, SYNGR1, SYP, SYT1, TAGLN3, TALDO1, TBCB, TCP1, TF, THY1, TKT, TLN2, TMOD2, TMSB10, TMSB4X, TNR, TOMM70, TPI1, TPM3, TPPP, TPT1, TRIM2, TSC22D1, TUBA1B, TUBB, TUFM, TXN, UBA1, UBC, UBE2D3, UBE2N, UBE2V1, UCHL1, UQCRC1, UQCRC2, UQCRFS1, UQCRH, UQCRQ, USP5, VAMP2, VAPA, VCAN, VCP, VDAC1, VDAC2, VPS13C, VPS35, VSNL1, WASF1, WDR1, XRCC5, YWHAE

Column: 41398_2018_Article_306.nxml--HUGO_gene_symbol_name
Genes (16): ALDH9A1, CALB2, CKB, CNTN1, DCLK1, DPYSL5, FABP3, IGSF8, MARCKS, MOG, PGM2L1, PKM, RAP1GDS1, TPPP, VCAN, VCP

Column: 41398_2018_306_MOESM3_ESM.xlsx-Sheet1-Unnamed_2
Caption: cellular respiration and GTPase binding, were more likely to be detected during adulthood (Fig. **S2**)  Table S2
Genes (363): ACAN, ACLY, ACOT1, ACOT2, ACSL6, ACYP2, ADAM22, ADD3, ADGRL1, ADH5, AGK, AGT, AHNAK, AHNAK2, AHSA1, AKAP12, AKR1C1, ALAD, ANKS1B, ANLN, ANP32A, ANXA1, ANXA2, ANXA7, APOA2, APOD, APOE, AQP1, ARHGAP1, ARHGEF2, ARHGEF7, ARL6IP5, ASPA, ATAT1, ATP6V1G2, AUH, B2M, BAIAP2, BANF1, BCAS1, BDH1, BGN, BID, C3, CACYBP, CADM1, CADM4, CADPS, CAMK4, CAPN1, CARNS1, CAT, CD44, CD82, CDC42BPB, CDK5, CDS2, CHCHD3, CHL1, CHMP5, CLIC4, CMTM5, COL6A1, COL6A3, CORO1C, CORO2B, CPLX1, CRAT, CRIP2, CRYL1, CRYZ, CSE1L, CSNK2B, CST3, CTBP1, CTNND1, CTSG, CUTA, CXADR, CYB5R3, DAAM2, DDT, DDX39B, DECR1, DEFA3, DHX9, DIRAS1, DIRAS2, DMTN, DMXL2, DNAH5, DNAJA1, DNAJA2, DNAJC6, DUSP3, DYNC1I1, DYNC1LI1, EFHD2, EIF2AK2, EIF5, ELANE, ELAVL4, ELOB, ENDOD1, EPHA4, EPHX1, ERMN, ETFB, FAHD1, FAM162A, FARP1, FARSA, FDPS, FGA, FGB, FGG, FLOT1, FLOT2, FMNL2, FN3K, FNDC1, FSD1, FTH1, FYN, G6PD, GABBR1, GAD2, GCLC, GDAP1L1, GET3, GJA1, GLIPR2, GLOD4, GLTP, GNG4, GPD1, GPD1L, GPHN, GPR37L1, GPRIN1, GPX4, GRHPR, GRIA2, GRM3, GSTT2B, H1-0, HADHB, HAPLN1, HAPLN2, HDGFL3, HDHD2, HEPACAM, HGS, HIGD1A, HMGB1, HNRNPH1, HNRNPR, HOMER1, HP, HPX, HSD17B10, HSD17B12, HSPB1, HYOU1, IARS2, IDH3G, IGSF21, ILF2, ILF3, IMPA1, INF2, IPO7, IVD, JAM3, JPT1, KALRN, KHDRBS1, KIF2A, KIF5C, KLC1, KPNA3, KRT10, KRT13, KRT9, LAP3, LETM1, LMNA, LMNB1, LONP1, LRRC59, LTF, LYZ, MACROH2A1, MADD, MAP4, MAP4K4, MAPK10, MAT2A, ME1, MOBP, MPC1, MPC2, MRPL12, MT-CO1, MT-ND4, MT-ND5, MTCH1, MTCH2, MYH2, MYO1D, NAP1L4, NAXE, NBEA, NCS1, NDUFA12, NDUFA8, NDUFB3, NDUFB5, NDUFC2, NDUFV3, NECAP1, NECTIN1, NHERF1, NINJ2, NIPSNAP3A, NPTX1, NQO2, NRXN1, NT5DC3, NUCLEOLIN, NUDT3, OGN, OLFM1, OPALIN, ORM1, OXR1, PABPC1, PADI2, PAFAH1B1, PAFAH1B3, PAICS, PCP4, PCSK1N, PDCD6IP, PDHX, PDIA6, PEPD, PGRMC1, PHPT1, PIP5K1C, PITPNA, PLEKHB1, PLLP, PLS3, PPA1, PPFIA3, PPME1, PPP1R14A, PPP5C, PRELP, PRKAR1A, PRTN3, PSMA4, PSMA7, PSMB2, PSMB3, PSMB6, PSMB7, PSMD7, PSMD8, PTGDS, PTMA, PTN, PTPN11, PTPRD, RAB21, RACK1, RAD23B, RASGRF2, RBMX, RELCH, RIDA, RPH3A, RPL10A, RPL15, RPL18, RPL23, RPL3, RPL31, RPLP0, RPS15A, RPS18, RPS19, RPS2, RPS20, RPS25, RPS4X, RPS7, RTRAF, S100A11, S100A13, S100A6, S100A8, S100A9, SAA1, SACM1L, SCAI, SCAMP5, SCG2, SCN2A, SDHB, SDHD, SEC23A, SELENBP1, SERPINA3, SET, SFPQ, SH3BGRL, SH3GL3, SHTN1, SLC24A2, SLC30A3, SLC44A1, SLC4A1, SLC4A10, SLC6A1, SLC6A17, SNX3, STK39, STX12, SVIP, SYNCRIP, SYNGAP1, SYNGR3, SYNJ1, SYNPR, TAGLN, TAGLN2, TBC1D24, TMEM65, TNC, TNPO2, TOLLIP, TOMM20, TOMM7, TPP1, TPPP3, UBE2M, UGP2, UQCRB, USP14, USP9X, VAT1, VBP1, VCL, VGF, VPS29, WARS1, WDR37, WDR47, XPNPEP1, XPO7, XRCC6

Column: 41398_2018_306_MOESM8_ESM.xlsx-Table_S7-Supplementary_Table_7_Lists_of_neurodevelopmental_genetic_risk_loci
Caption: within a module. Lists of neurodevelopmental genetic risk loci can be found in Table **S7**  Table S7
Genes (165): ACSL4, ADSL, AFF2, AHI1, ALDH5A1, ALDH7A1, ARID1B, ARX, ASMT, ATP13A4, ATRX, AUTS2, AVPR1A, BCL2, BDNF, BLTP2, BRAF, C4B, CACNA1C, CACNA1E, CACNA1F, CADM1, CASK, CDH10, CDH9, CDKL5, CEP290, CHD7, CHRNA4, CHRNB2, CNTNAP2, COMT, CREBBP, CYFIP1, DBH, DCX, DHCR7, DISC1, DMD, DMPK, DNAH5, DRD3, DRD4, EHMT1, EIF4E, EN2, FBXO33, FEZF1, FEZF2, FGD1, FHIT, FMR1, FOXG1, FOXP1, FOXP2, FTSJ1, GABRA4, GABRA5, GABRB1, GABRB3, GABRG3, GAD1, GAMT, GRIA3, GRIK2, GRIN3B, GRPR, GSE1, GSTM1, HLA-DRB1, HOXA1, HRAS, IGF2, IL1RAPL1, IMMP2L, IQSEC2, ITGB3, KCND2, KCNMA1, KDM5C, KMT5B, KRAS, L1CAM, LRFN5, LRP1, MACROD2, MAOA, MAP2K1, MAPK1, MAPK3, MARK1, MBD5, MECP2, MED12, MEF2C, MEGF11, MET, METTL22, MID1, MKKS, NDP, NF1, NFIX, NHS, NIPA1, NIPBL, NLGN3, NLGN4X, NRXN1, NRXN2, NSD1, NTF3, NTF4, OCRL, OTX1, OXTR, PAFAH1B1, PAH, PITX1, POGZ, POMGNT1, PQBP1, PRKCB, PRKX, PTEN, PTPN11, RAB39B, RAI1, RAPGEF4, RBFOX1, RELN, RIMS3, RNF135, RPE65, RPGRIP1L, RPL10, RPS6KA3, SATB2, SBF1, SCN1A, SCN2A, SEMA5A, SEZ6L2, SGSH, SHANK2, SHANK3, SLC22A9, SLC25A12, SLC6A4, SLCO1C1, ST8SIA2, TBR1, TBX1, TRIO, TSC1, TSC2, TTN, TUBA1A, TUBGCP5, UBE3A, UPF3B, UPP2, VIP, VPS13B, YWHAE

Column: 41398_2018_306_MOESM8_ESM.xlsx-Table_S7-Unnamed_1
Caption: within a module. Lists of neurodevelopmental genetic risk loci can be found in Table **S7**  Table S7
Genes (33): ALG13, ARHGEF9, ARX, CDKL5, CHD2, DNM1, FASN, GABBR2, GABRA1, GABRB3, GNAO1, GRIN2A, HDAC4, KCNQ2, KCNT1, PCDH19, PIK3AP1, PLCB1, PNKP, PNPO, RANGAP1, RYR3, SCN1A, SCN2A, SCN8A, SLC25A22, SLC35A2, ST3GAL3, STXBP1, SYNGAP1, SZT2, TBC1D24, TTN

Column: 41398_2018_306_MOESM8_ESM.xlsx-Table_S7-Unnamed_2
Caption: within a module. Lists of neurodevelopmental genetic risk loci can be found in Table **S7**  Table S7
Genes (393): AASS, ABAT, ABCC8, ABCD1, ACOX1, ACSL4, ADA, ADSL, AFF2, AGA, AGTR2, AK1, ALDH18A1, ALDH3A2, ALDH4A1, ALDH5A1, ALDOA, ALG12, ALG2, ALG3, ALG6, AMT, ANTXR1, AP1S2, ARG1, ARHGEF6, ARHGEF7, ARHGEF9, ARSA, ARX, ASAH1, ASL, ASPA, ASPM, ASS1, ATN1, ATP2A2, ATP6AP2, ATP7A, ATR, ATRX, AVPR2, B4GALT1, B4GALT7, BBS1, BBS2, BBS4, BCKDHA, BCKDHB, BCOR, BCS1L, BRAF, BRWD3, BSCL2, BSND, BTD, CA2, CASK, CBS, CDH15, CDK8, CDKL5, CHD7, CLCN4, CLCNKB, CLN3, CLN5, CLN6, CLN8, CNTNAP2, COX10, CPS1, CREBBP, CRIPTO, CTSA, CUL4B, CYB5R3, CYP21A2, CYP27A1, DBT, DCX, DHCR7, DIPK2A, DKC1, DLD, DLG3, DMD, DMPK, DNMT3B, DPAGT1, DPM1, DPYD, DPYS, DUOX2, DYRK1A, EHMT1, EIF2AK3, EIF2S3, EMX2, EP300, ERCC2, ERCC3, ERCC5, ERCC6, ERCC8, FANCA, FANCB, FANCC, FBN1, FGD1, FGFR1, FGFR2, FGFR3, FH, FKRP, FKTN, FLNA, FMR1, FOXP2, FRAS1, FTSJ1, FUCA1, G6PD, GALE, GALT, GAMT, GATM, GCDH, GCH1, GCSH, GDI1, GFAP, GK, GLB1, GLDC, GLI3, GM2A, GNAS, GNPAT, GNPDA1, GNS, GPC3, GPI, GRIA3, GRIN2A, GRIN2B, GSS, GUSB, HCCS, HCFC1, HCRT, HDAC4, HDAC8, HESX1, HEXA, HEXB, HLCS, HMGCL, HPD, HPRT1, HRAS, HSD17B10, HUWE1, IDS, IDUA, IGBP1, IGF1, IKBKG, IL10, IL1RAPL1, IQSEC2, ITGA7, JAG1, KAT6B, KCNJ1, KCNJ11, KDM5C, KLF8, KMT2B, KMT2D, KRAS, L1CAM, LAMA2, LAMP2, LARGE1, LAS1L, LIMK1, LRPPRC, MAGT1, MAN2B1, MANBA, MAOA, MAP2K1, MAP2K2, MAT1A, MBTPS2, MCCC1, MCCC2, MCOLN1, MCPH1, MECP2, MED12, MED17, MED23, MGAT2, MID1, MKKS, MLYCD, MOCS1, MOCS2, MOGAT2, MOGS, MPDU1, MPP3, MT-ATP6, MT-CO1, MT-CO2, MT-CO3, MT-CYB, MT-ND5, MTCH1, MTHFR, MTM1, MTR, MTRR, MYO5A, NAA10, NAGLU, NBN, NDP, NDUFA1, NDUFS1, NDUFS2, NDUFS4, NDUFS7, NDUFS8, NDUFV1, NECTIN1, NEU1, NEXMIF, NF1, NHS, NKX2-1, NLGN3, NLGN4X, NLRP2, NLRP3, NPC1, NPC2, NRXN1, NSD1, NSDHL, NTRK1, OAT, OCRL, OFD1, OPHN1, OTC, PAFAH1B1, PAH, PAK3, PANK2, PAX8, PC, PCCA, PCCB, PCDH19, PDHA1, PEPD, PEX1, PEX10, PEX12, PEX13, PEX16, PEX19, PEX2, PEX3, PEX5, PEX6, PEX7, PGK1, PHF6, PHF8, PLP1, PM20D1, PMM2, PNP, PODXL, POMGNT1, POMT1, PORCN, POU1F1, PPOX, PPT1, PQBP1, PRDX5, PRNP, PRPS1, PRSS12, PSAP, PTCH1, PTCH2, PTCHD1, PTEN, PTHLH, PTPN11, PTS, QDPR, RAB39B, RAB3GAP1, RAB40AL, RAF1, RAI1, RBM10, RELN, RPL10, RPL15, RPS6KA3, SAR1B, SC5D, SCO2, SDHA, SERPINA2, SETBP1, SGSH, SHANK2, SHANK3, SHH, SHOC2, SHROOM4, SIX3, SLC12A1, SLC12A6, SLC16A2, SLC17A5, SLC25A15, SLC35C1, SLC4A4, SLC5A5, SLC6A8, SLC7A7, SLC9A6, SMC1A, SMPD1, SMS, SOS1, SOX10, SOX3, SPRED1, SRGAP3, SRPX2, STXBP1, SUOX, SURF1, SYN1, TAT, TBCE, TCF4, TCF7L2, TCN2, TG, TGIF1, THOC2, THPO, THRB, TIMM8A, TINAGL1, TPI1, TPO, TPP1, TSC1, TSC2, TSHB, TSHR, TSPAN7, TTF1, TTF2, UBA2, UBE2A, UBE3A, UBR1, UPF3B, XPA, YY1, ZDHHC15, ZDHHC9, ZEB2, ZIC2, ZNF384, ZNF41, ZNF674, ZNF711, ZNF81

Column: 41398_2018_306_MOESM8_ESM.xlsx-Table_S7-Unnamed_3
Caption: within a module. Lists of neurodevelopmental genetic risk loci can be found in Table **S7**  Table S7
Genes (911): AARS1, AASS, ABCB7, ABCD1, ABCD4, ACAD9, ACADM, ACBD6, ACO2, ACOX1, ACSL4, ACTB, ACTG1, ACY1, ADAR, ADGRG1, ADK, ADNP, ADRA2B, ADSL, AFF2, AFF4, AFG3L2, AGA, AGPS, AGTR2, AHDC1, AIFM1, AIMP1, AKT3, ALDH18A1, ALDH1A3, ALDH3A2, ALDH4A1, ALDH5A1, ALDH7A1, ALG1, ALG11, ALG12, ALG13, ALG2, ALG3, ALG6, ALG8, ALG9, ALMS1, ALS2, AMPD2, AMT, ANKH, ANKRD11, AP1S2, AP4B1, AP4E1, AP4M1, AP4S1, APTX, AR, ARFGEF2, ARG1, ARHGEF6, ARHGEF9, ARID1A, ARID1B, ARL14EP, ARL6, ARSA, ARSB, ARSL, ARX, ASAH1, ASCC1, ASCC3, ASCL1, ASH1L, ASPA, ASPM, ASXL1, ASXL3, ATIC, ATM, ATP13A2, ATP1A3, ATP6AP2, ATP6V1B2, ATP7A, ATP8A2, ATR, ATRX, AUH, AUTS2, B3GALNT2, B9D1, BBS1, BBS10, BBS12, BBS2, BBS4, BBS5, BBS7, BBS9, BCAP31, BCKDHA, BCKDHB, BCL11A, BLM, BOLA3, BPIFB6, BRAF, BRAT1, BRCA1, BRWD3, BTD, BUB1B, C12orf57, C2CD3, CA2, CA8, CACNA1A, CACNA1D, CACNA1G, CACNA1H, CACNB4, CAMTA1, CAPN10, CAPRIN1, CASK, CASP2, CBL, CBS, CC2D1A, CC2D2A, CCBE1, CCDC22, CCDC8, CCNA2, CCND2, CD96, CDC6, CDH15, CDK5RAP2, CDKL5, CDON, CDT1, CEP135, CEP152, CEP290, CEP41, CEP57, CEP63, CEP83, CERT1, CHAMP1, CHD2, CHD7, CHD8, CHMP1A, CHRNA2, CHRNA4, CHRNB2, CIC, CISD2, CKAP2L, CLCN4, CLIC2, CLN3, CLN5, CLN6, CLN8, CLP1, CLPB, CNKSR1, CNKSR2, CNTNAP2, COA5, COA8, COASY, COG1, COG4, COG5, COG7, COG8, COL4A1, COL4A2, COLEC11, COQ4, COQ5, COQ8A, COX10, COX14, COX15, COX6B1, CPAP, CPLANE1, CPS1, CRADD, CRB2, CRBN, CREBBP, CRPPA, CSNK1G1, CSPP1, CSTB, CTC1, CTCF, CTDP1, CTNNB1, CTSD, CUL4B, CUL7, CYB5R3, CYC1, CYP2U1, DAG1, DARS1, DARS2, DBT, DCAF17, DCHS1, DCX, DDC, DDHD1, DDHD2, DDOST, DDX11, DDX3X, DEAF1, DECR1, DEPDC5, DHCR24, DHCR7, DHFR, DHTKD1, DIP2B, DKC1, DLD, DLG3, DMD, DNA2, DNM1, DNMT3A, DNMT3B, DOCK7, DOCK8, DOLK, DPAGT1, DPM1, DPM3, DYM, DYNC1H1, DYNC2I1, DYRK1A, EBP, EEF1A2, EEF1B2, EFTUD2, EHMT1, EIF2AK3, ELAC2, ELOVL4, ELP2, EMC1, EMX2, ENTPD1, EOMES, EP300, EPG5, ERCC1, ERCC2, ERCC3, ERCC5, ERCC6, ERCC6L2, ERCC8, ERLIN2, ERMARD, ESCO2, ETFA, ETFB, ETFDH, ETHE1, EXOSC3, EZH2, FAH, FAM111A, FAM20C, FAR1, FASN, FAT4, FBXL4, FBXO25, FGFR1, FH, FIG4, FKRP, FKTN, FLAD1, FLNA, FLVCR1, FLVCR2, FMN2, FMR1, FOLR1, FOXG1, FOXP1, FOXP2, FOXP3, FOXRED1, FREM1, FRMD7, FRRS1L, FRY, FTCD, FTO, FTSJ1, FUCA1, GABBR2, GABRA1, GABRB3, GAD1, GALC, GALE, GALNS, GALT, GAMT, GATAD2B, GATM, GBA2, GCDH, GCH1, GCSH, GDI1, GFAP, GFM1, GJC2, GLB1, GLDC, GLI2, GLI3, GLUL, GM2A, GMNN, GMPPA, GNAO1, GNAS, GNB1, GNPAT, GNPTAB, GNPTG, GNS, GON4L, GPSM2, GRIA3, GRIK2, GRIN1, GRIN2A, GRIN2B, GRM1, GSPT2, GTF2E2, GTF2H5, GTPBP3, GUSB, H3-4, H4C2, HACE1, HADH, HADHA, HCFC1, HCN1, HDAC4, HDAC8, HESX1, HEXA, HEXB, HGSNAT, HIBCH, HMGCL, HNRNPU, HOXA1, HPD, HPRT1, HRAS, HSD17B10, HSD17B4, HSPD1, HUWE1, HYCC1, HYLS1, IARS2, IDS, IDUA, IFIH1, IFT172, IGBP1, IGF1, IL1RAPL1, INPP4A, INPP5E, IQSEC2, IRX5, ITPR1, IVD, JAM3, KANK1, KANSL1, KAT6A, KAT6B, KCNA2, KCNB1, KCNC1, KCNC3, KCNH1, KCNH5, KCNJ10, KCNJ11, KCNJ6, KCNK9, KCNMA1, KCNQ2, KCNT1, KCTD7, KDM5A, KDM5C, KDM6A, KDM6B, KIAA0586, KIF11, KIF1A, KIF2A, KIF4A, KIF5C, KIF7, KIFBP, KIRREL3, KLF8, KMT2A, KMT2D, KPTN, KRAS, KRIT1, L1CAM, L2HGDH, LAMA1, LAMA2, LAMB1, LAMC3, LARGE1, LARP7, LBR, LGI1, LIG4, LINS1, LONP1, LRAT, LRP2, LRPPRC, MAB21L2, MAF, MAGEL2, MAGI2, MAGT1, MAN1B1, MAN2B1, MANBA, MAOA, MAP2K1, MAP2K2, MAPK10, MASP1, MAT1A, MBD5, MCCC1, MCCC2, MCOLN1, MCPH1, MECP2, MED12, MED13L, MED17, MED23, MEF2C, MFSD8, MGAT2, MGP, MICU1, MID1, MKKS, MKS1, MLC1, MLYCD, MMAA, MMAB, MMACHC, MMADHC, MMP21, MMUT, MOCS1, MOCS2, MOGS, MPDU1, MPDZ, MPI, MPLKIP, MRE11, MRPS22, MTF1, MTHFR, MTOR, MTR, MTRFR, MTRR, MTTP, MYCN, MYT1L, NAA10, NAGA, NAGLU, NALCN, NDE1, NDP, NDST1, NDUFA1, NDUFAF2, NDUFS1, NDUFS4, NDUFS7, NDUFS8, NDUFV1, NEDD4L, NEU1, NEXMIF, NF1, NFIA, NFIX, NFU1, NGLY1, NIPBL, NKX2-1, NLGN3, NLGN4X, NPC1, NPC2, NR1I3, NR2F1, NRAS, NRXN1, NRXN2, NRXN3, NSD1, NSUN2, NUBPL, NUP62, OBSL1, OCRL, OFD1, OPHN1, ORC1, ORC4, ORC6, OTC, OTX2, P4HB, PACS1, PAFAH1B1, PAH, PAK3, PARN, PARP1, PAX6, PAX8, PC, PCBD1, PCCA, PCCB, PCDH19, PCGF2, PCNT, PDCD10, PDE10A, PDHA1, PDSS1, PDSS2, PECR, PEPD, PET100, PEX1, PEX10, PEX12, PEX13, PEX14, PEX16, PEX19, PEX2, PEX26, PEX3, PEX5, PEX6, PEX7, PGAP2, PGAP3, PGK1, PHC1, PHF21A, PHF6, PHF8, PHGDH, PHIP, PHOX2B, PIGA, PIGG, PIGL, PIGN, PIGO, PIGQ, PIGT, PIGV, PIK3R2, PLA2G6, PLCB1, PLK4, PLP1, PMM2, PNKP, POGZ, POLG, POLR3A, POLR3B, POMGNT1, POMGNT2, POMT1, POMT2, PPP2R1A, PPP2R5D, PPT1, PQBP1, PREPL, PRMT7, PRMT9, PRRT2, PRSS12, PSAP, PSAT1, PSPH, PTCH1, PTCHD1, PTDSS1, PTEN, PTF1A, PTS, PUF60, PURA, PYCR2, QDPR, QKI, RAB18, RAB23, RAB39B, RAB3GAP1, RAB3GAP2, RABL6, RAD21, RAD50, RAD51, RAD51C, RAF1, RAI1, RALGDS, RANBP2, RAPSN, RARB, RARS2, RAX, RBM10, RBM28, RELN, RERE, RGS7, RIN2, RMND1, RNASEH2A, RNASEH2B, RNASEH2C, RNASET2, RNF113A, RNF168, ROGDI, ROR2, RPGRIP1L, RPS6KA3, RRAS, RTEL1, RTTN, RUBCN, RXYLT1, RYR3, SACS, SAMD9L, SAMHD1, SATB2, SC5D, SCAPER, SCN1A, SCN1B, SCN2A, SCN3A, SCN8A, SCO1, SCO2, SCRIB, SCYL1, SDHA, SDHAF1, SETBP1, SETD5, SGSH, SHANK1, SHANK2, SHANK3, SHH, SIK1, SIL1, SIX3, SKI, SLC12A5, SLC12A6, SLC13A5, SLC16A2, SLC17A5, SLC19A3, SLC22A5, SLC25A15, SLC25A19, SLC25A20, SLC25A22, SLC2A1, SLC31A1, SLC35A1, SLC35A2, SLC35C1, SLC39A8, SLC46A1, SLC4A4, SLC52A3, SLC6A1, SLC6A17, SLC6A3, SLC6A5, SLC6A8, SLC9A6, SLC9A9, SLX4, SMARCA2, SMARCA4, SMARCB1, SMARCE1, SMC1A, SMC3, SMG9, SMO, SMOC1, SMPD1, SMS, SNAP29, SNIP1, SNRPB, SNX14, SNX3, SOBP, SOS1, SOX11, SOX2, SOX3, SOX5, SPG11, SPR, SPTAN1, SRCAP, SRD5A3, SRGAP3, SRPX2, ST3GAL3, ST3GAL5, STAMBP, STAT2, STIL, STRA6, STT3A, STT3B, STX1B, STXBP1, SUCLG1, SUMF1, SURF1, SYN1, SYNE1, SYNGAP1, SYP, SYT1, SZT2, TACO1, TAF1, TAF2, TANGO2, TAT, TBC1D24, TBCE, TBCK, TBL1XR1, TBR1, TBX1, TCF4, TCN2, TCTN1, TCTN2, TECPR2, TELO2, TERT, TGIF1, TH, THAP1, THRA, TIMM8A, TINF2, TK2, TKT, TM4SF20, TMCO1, TMEM135, TMEM165, TMEM216, TMEM237, TMEM67, TMEM70, TPP1, TRAIP, TRAPPC11, TRAPPC9, TREX1, TRIM32, TRIM37, TRIO, TRIP4, TRMT1, TRMT10C, TSC1, TSC2, TSEN2, TSEN34, TSEN54, TSHB, TSPAN7, TTC19, TTC8, TTI2, TUBA1A, TUBA8, TUBB, TUBB2A, TUBB2B, TUBB3, TUBB4A, TUBGCP4, TUBGCP6, TUFM, TUSC3, TWIST1, UBE2A, UBE3A, UBE3B, UBR1, UBR7, UMPS, UNC80, UPF3B, UQCRB, UQCRQ, UROC1, USP9X, VIP, VLDLR, VMA22, VPS13B, VRK1, WAC, WDPCP, WDR45, WDR45B, WDR62, WDR73, WNT4, WWOX, XRCC4, YAP1, YY1, ZBTB16, ZBTB20, ZBTB40, ZC4H2, ZCCHC8, ZDHHC15, ZDHHC9, ZEB2, ZFYVE26, ZIC2, ZMYM6, ZMYND11, ZNF526, ZNF599, ZNF711, ZNF713

Column: 41398_2018_306_MOESM8_ESM.xlsx-Table_S7-Unnamed_4
Caption: within a module. Lists of neurodevelopmental genetic risk loci can be found in Table **S7**  Table S7
Genes (673): AASDH, ABCA13, ABCG4, ABHD12, ACCSL, ACKR1, ACO1, ACOT6, ACSL4, ACSL5, ACTA2, ACTL7B, ACTN1, ADAMTS1, ADAMTS10, ADAMTS17, ADAMTS18, ADAMTS3, ADAMTS6, ADCY7, ADCY9, ADGRE1, ADGRE3, ADGRF4, ADGRL2, AFG2A, AHNAK2, AK9, AKAP9, AKT1, AKTIP, ALAS1, ALCAM, ALDH16A1, ALDH1L2, ALDH4A1, ALDH5A1, ALMS1, ALOX15, ALS2CL, AMZ1, ANAPC5, ANK1, ANKRD22, ANKRD50, ANO9, AOX1, AP2A2, AP3D1, APOL5, ARAP1, ARFGEF3, ARHGEF10, ARHGEF11, ARHGEF15, ARHGEF38, ARID1B, ARID2, ARRDC1, ARSL, ASAP1, ASAP2, ASH1L, ASTL, ASXL1, ATG12, AXL, BACC1, BAIAP2, BCAT1, BCORL1, BIRC6, BLNK, BLTP1, BNIP5, BRPF1, BRSK1, BSND, BTNL2, C1orf185, CA10, CABIN1, CACNA1I, CACNA1S, CAMK4, CANX, CAPN15, CAPN5, CAPN9, CAPZA1, CARD6, CASP4, CBR4, CBX5, CBX8, CCDC136, CCDC137, CCDC30, CCDC39, CCDC47, CCT8L2, CD14, CD163, CD163L1, CD96, CDCA7, CDCA7L, CDH5, CDIP1, CDKAL1, CEACAM18, CELF2, CELSR2, CELSR3, CENATAC, CEP164, CEP290, CERK, CES4A, CFAP65, CHD4, CHEK2, CHMP2A, CHSY1, CIC, CIT, CKAP2, CLCN1, CLEC16A, CLEC3A, CLIC5, CLNS1A, CLPX, CLSPN, CLTCL1, CMPK2, CNDP2, CNNM3, CNTN3, COG7, COL15A1, COL27A1, COL3A1, COL6A2, COX4I1, CPLANE1, CR1L, CRYBG3, CSF3R, CSMD2, CSPG4, CTNNA2, CUL1, CUL3, CUZD1, CXorf65, CYTH1, DAB2IP, DAGLB, DCDC1, DCHS2, DCST1, DDHD2, DDX10, DGCR2, DHX8, DICER1, DLG1, DLG2, DLL4, DMD, DNAH1, DNAH9, DNAJC6, DNASE1L2, DNASE2B, DNMT1, DORIP1, DPEP2, DPM1, DPYD, DSCAM, DTX1, DUOXA1, DUOXA2, DUSP15, DVL1, EDEM2, EEF2K, EFTUD2, EGFL7, EIF4ENIF1, EIF5, EMC1, EML6, EP300, EPB41, EPB41L1, EPC1, EPHA2, EPHB3, EPPK1, EPYC, ERBB2, ERF, ESAM, ESCO2, ESPN, ESR2, EVC2, EVI5L, EXD3, EXTL1, FABP4, FADS2, FAM13C, FAM186B, FAM3D, FARSA, FASTKD5, FAT4, FBXL18, FBXL19, FBXO31, FBXO39, FBXO7, FCGBP, FCGR3B, FHIP2A, FHIP2B, FIBIN, FILIP1, FKBPL, FLAD1, FN1, FN3KRP, FOXRED1, FRY, FSD1L, GDPD5, GFOD1, GIT1, GLI2, GLI3, GLIPR1L2, GLS, GNAO1, GNB2, GNB5, GPR153, GPRIN3, GRID2, GRIN2A, GTF3C2, GTPBP3, GXYLT2, H1-4, H2AC11, H2AZ2, H4C9, HACL2, HAUS6, HAUS8, HECTD1, HIF1A, HIVEP1, HIVEP3, HLA-C, HMGCR, HPS3, HSP90AA1, HSPA8, HTATSF1, HTR2A, HTR7, HUWE1, IER2, IFNAR2, IFT140, IFT81, IGFL2, IGSF22, IKBIP, IL36B, INO80, INPP5A, INSRR, INTS1, INTS10, INTS6, IQSEC3, IRS1, ITGA3, ITGA6, ITM2B, ITM2C, ITPR1, ITSN1, JARID2, KCNH6, KCNQ5, KCNU1, KCTD6, KDM2B, KDM5C, KIF13B, KIF14, KIF18A, KIF1A, KIF6, KLF12, KLHDC1, KLHL17, KLHL20, KMT2C, KPNA1, KRT15, KRT20, KRT25, KRT82, KXD1, LAMA1, LAMA2, LAMA4, LARP7, LCT, LDLRAD4, LENG1, LHX6, LIAT1, LIMD1, LIPK, LLGL2, LPAR3, LPCAT1, LRP1, LRP4, LSM3, LUZP1, MACF1, MAGEC1, MAGT1, MAMDC4, MAML2, MAPK8, MARK4, MBTPS1, MED29, METTL14, MGME1, MIF, MIOS, MKI67, MOV10, MPG, MRC2, MTG2, MTOR, MUC17, MUC5B, MUC6, MYADML2, MYBPHL, MYH10, MYH11, MYH7B, MYH9, MYO18A, MYO18B, MYOF, MYOZ2, N4BP2L2, NALCN, NAP1L2, NBEA, NCAN, NCKIPSD, NCOR2, NEB, NFASC, NHERF1, NIPAL3, NIPBL, NLRC5, NLRP1, NME8, NOS2, NOS3, NPRL2, NR0B2, NR2E3, NRIP1, NRXN1, NSD1, NUMA1, NUP210, NUP214, NUP37, NUP42, NUP54, NVL, NXF3, NYNRIN, OBSCN, OIP5, OR4C46, P2RY2, PAG1, PAPPA2, PAQR8, PAQR9, PARM1, PAX5, PBX1, PCDH10, PCDHAC2, PCNT, PCNX3, PDCD11, PDE3B, PDE4DIP, PDZD2, PEX1, PHC2, PHF19, PHF23, PHF7, PHLDB1, PI15, PIK3C2B, PIK3CB, PIK3R3, PITPNM1, PLA2G12B, PLCL2, PLEKHA6, PLEKHH1, PLXNA1, PMFBP1, PML, POGZ, POLL, POM121C, POMT1, PPP1R14D, PRDX6, PRELID3B, PRKCB, PRRC2A, PRRC2C, PRSS38, PRUNE2, PSAP, PSAPL1, PSG2, PSMD2, PSPC1, PTAFR, PTK2B, PTPN3, PTPRF, PTPRG, PTPRJ, PTPRM, PUF60, PYCARD, RAD54L2, RANBP6, RARG, RASGRP1, RASSF5, RB1CC1, RBBP5, RECK, RELN, RFX3, RGL2, RGS12, RHBDF1, RIF1, RIMS1, RPL5, RPUSD3, RRP1B, RUNDC3B, RUNX3, RUSC1, RYR3, SACK1C, SAFB2, SAMTOR, SAP30BP, SAXO6, SBNO1, SCN2A, SCRN1, SDF4, SEC31A, SERPINI1, SGSM2, SH3TC2, SHANK1, SHKBP1, SHOX2, SHROOM1, SLC13A1, SLC17A1, SLC18A2, SLC19A2, SLC25A1, SLC25A12, SLC26A8, SLC4A8, SLC5A7, SLC6A17, SLC7A6, SLIT2, SLIT3, SMAD7, SMAP2, SMARCC2, SMTNL1, SND1, SNTA1, SNX31, SOAT1, SON, SORBS2, SOS2, SP2, SPAG9, SPATA22, SPDYC, SPEG, SPIB, SPOUT1, SPTBN5, SQLE, SRCIN1, SSBP3, SSH2, ST3GAL6, STAC2, STAG1, STAP2, STARD13, STK10, STK38L, STT3B, SULF2, SULT1B1, SYNE1, SYNGAP1, SYVN1, SZT2, TAF13, TAF1C, TAF7L, TAF9, TANC1, TANC2, TAS2R3, TBC1D10B, TBC1D14, TBXA2R, TCP11L2, TDRD1, TEKT5, TENM1, TEP1, TEX15, TFAP2D, TFG, TGM2, TGM6, THBS1, THRAP3, TINF2, TLK1, TLK2, TLR3, TLR5, TLR7, TM9SF3, TMEM201, TMEM219, TMEM87B, TNFAIP1, TNKS, TNRC18, TNRC6C, TONSL, TOP3B, TOR1AIP1, TP53I13, TPR, TRAK1, TREM2, TRH, TRHR, TRPM1, TRRAP, TSGA13, TSHZ2, TSKS, TSNAX, TSPEAR, TSPOAP1, TSPYL2, TTC28, TTC4, TTK, TTN, TTPA, TUB, UACA, UBQLN1, UBR5, UFL1, UGT1A3, UNC13A, UNC13C, UPF2, URB1, URB2, USF3, UTRN, VIRMA, VN1R4, VPS13A, VPS13C, VPS35L, VPS39, WARS1, WDR11, WDR64, WIZ, WRN, XIRP2, XKR6, XKR9, XPO7, XPOT, XPR1, YAE1, YARS1, YTHDC1, YWHAZ, ZBTB40, ZBTB45, ZC3H10, ZC3H6, ZDHHC5, ZEB1, ZFR, ZMYND11, ZNF133, ZNF229, ZNF326, ZNF407, ZNF426, ZNF445, ZNF480, ZNF518B, ZNF530, ZNF532, ZNF536, ZNF551, ZNF565, ZNF607, ZNF721, ZNF77, ZP4

Column: 41398_2018_306_MOESM7_ESM.xlsx-Table_S6-Supplementary_Table_6_Correlation_coefficents_for_556_paired_RNA-protein_pairs_across_postnatal_age_n_44
Caption: RNA-protein pairs were positively correlated throughout development while the remaining were negatively correlated (Table **S6**)  Table S6
Genes (550): A2M, AARS1, ABAT, ABHD10, ABR, ACAT1, ACAT2, ACO2, ACOT7, ACTG1, ACTN1, ACTR1A, ACTR2, ACTR3, ADD1, ADD2, AFG3L2, AHCY, AHCYL1, AK1, AKR1B1, ALB, ALCAM, ALDH1A1, ALDH2, ALDH4A1, ALDH5A1, ALDH6A1, ALDH7A1, ALDH9A1, ALDOA, ANK2, ANXA5, ANXA6, AP2A1, AP2B1, AP2M1, AP2S1, AP3B2, APOA1, APOO, AQP4, ARF3, ARHGDIA, ARL6IP1, ARL8B, ARPC1A, ARPC2, ARPC3, ARPC4, ATL1, ATP1A3, ATP1B1, ATP1B2, ATP2A2, ATP2B2, ATP5F1A, ATP5F1B, ATP5F1C, ATP5F1D, ATP5F1E, ATP5ME, ATP5MF, ATP5MG, ATP5PB, ATP5PD, ATP5PF, ATP5PO, ATP6AP1, ATP6V0A1, ATP6V0C, ATP6V0D1, ATP6V1A, ATP6V1B2, ATP6V1C1, ATP6V1D, ATP6V1E1, ATP6V1F, ATP6V1H, BASP1, BCAN, BIN1, BSG, C1QBP, CA1, CA2, CACNA2D1, CADM2, CADM3, CALB2, CALM3, CALR, CAMK2A, CAMKV, CAND1, CANX, CAP1, CAP2, CAPZA2, CAPZB, CBR1, CCT2, CCT3, CCT4, CCT6A, CCT7, CCT8, CD200, CD47, CD59, CD81, CD9, CDC42, CEND1, CFL1, CISD1, CKM, CKMT1B, CLASP2, CLDN11, CLTA, CLTB, CLTC, CLU, CMPK1, CNDP2, CNP, CNRIP1, CNTN1, CNTNAP1, COL1A1, COL1A2, COPS2, CORO1A, COTL1, COX4I1, COX5A, COX5B, COX6B1, COX6C, COX7A2, COX7C, COXFA4, CPLX2, CPNE6, CRYAB, CRYM, CS, CSRP1, CTNNA2, CTNNB1, CTNND2, CTSD, CYC1, CYCS, CYFIP2, CYRIB, DBI, DBN1, DCLK1, DCTN1, DCTN2, DCTN3, DCXR, DDAH1, DDAH2, DLAT, DLD, DLG4, DLST, DNAJC5, DNM1, DNM1L, DPP6, DPYSL2, DPYSL4, DPYSL5, DSTN, DYNC1H1, DYNLL2, ECHS1, EEF1G, EEF2, EHD3, EIF4A2, EIF4H, EIF5A, ENO2, ENOPH1, ENPP6, EPB41L3, ESD, ETFA, EZR, FABP3, FABP7, FARSB, FASN, FBXO2, FH, FIS1, FKBP1A, FSCN1, GABARAPL2, GANAB, GAP43, GAPDH, GATD3, GDA, GDAP1, GDI1, GFAP, GLO1, GLS, GLUD1, GLUL, GMFB, GNAO1, GNAQ, GNAZ, GNB1, GNG2, GNG3, GNG7, GOT1, GOT2, GPD2, GPI, GPM6A, GPM6B, GSN, GSR, GSTM3, GSTO1, GSTP1, H1-4, H2AX, H2BC14, H3-3B, HACD3, HADH, HADHA, HAGH, HBA2, HBB, HINT1, HK1, HNRNPA2B1, HNRNPC, HNRNPD, HNRNPK, HNRNPL, HNRNPU, HPCA, HPRT1, HSBP1, HSP90AA1, HSPA12A, HSPA9, HSPD1, HSPH1, ICAM5, IDH2, IDH3A, IDH3B, IGSF8, IMMT, IPO5, ISOC2, KPNB1, KRAS, L1CAM, LANCL1, LANCL2, LASP1, LDHB, LGALS1, LHPP, LRPPRC, LSAMP, LY6H, MACF1, MAG, MAOB, MAP1B, MAP1LC3A, MAP1LC3B, MAP2, MAP2K1, MAP6, MAPK1, MAPRE3, MAPT, MARCKS, MARCKSL1, MATR3, MBP, MDH1, MDH2, ME3, MGLL, MGST3, MIF, MOG, MT1G, MTPN, MYADM, MYH10, MYL12B, MYL6, MYO5A, NAP1L1, NAPB, NAPG, NCAM1, NCAM2, NCAN, NCDN, NCKAP1, NDRG1, NDRG2, NDRG4, NDUFA10, NDUFA13, NDUFA2, NDUFA5, NDUFA6, NDUFA9, NDUFAB1, NDUFB10, NDUFB4, NDUFB6, NDUFS1, NDUFS2, NDUFS3, NDUFS4, NDUFS5, NDUFS6, NDUFS7, NDUFS8, NDUFV1, NEDD8, NEFM, NEGR1, NFASC, NIPSNAP1, NIPSNAP2, NME2, NNT, NONO, NPEPPS, NPM1, NPTN, NRCAM, NRGN, NSF, NUTF2, OGDH, OLA1, OMG, OPA1, OPCML, OTUB1, OXCT1, P4HB, PACSIN1, PAFAH1B2, PAK1, PALM, PARK7, PCBP2, PCMT1, PDE2A, PDHA1, PDHB, PDIA3, PDXK, PEA15, PEBP1, PFKP, PFN1, PFN2, PGD, PGK1, PGM1, PGM2L1, PHB1, PHB2, PHF24, PHGDH, PHYHIP, PIN1, PIP4K2A, PKM, PLCB1, PLEC, PLP1, PLXNA1, PMP2, PPIA, PPIB, PPP1CB, PPP1R7, PPP2CA, PPP2R1A, PPP2R2D, PPP2R5D, PPP2R5E, PPP3CA, PPP3R1, PRDX1, PRDX3, PRDX5, PRDX6, PRKACB, PRKAR2B, PRKCB, PRKCE, PRKCG, PRNP, PRPS1, PRRT2, PRXL2A, PSAP, PSAT1, PSD3, PSMD13, PSMD2, PTGES3, PTMS, PTPRZ1, PURA, PYGB, QDPR, RAB11A, RAB2A, RAB3A, RAB5C, RAB7A, RALA, RAN, RAP1B, RAP1GDS1, RAP2A, REEP5, RHOA, RNH1, ROCK2, RPLP2, RPS10, RPS16, RPS5, RTN1, RTN3, RTN4, RUFY3, S100A1, S100B, SAR1A, SCCPDH, SCRN1, SERPINA1, SFXN1, SH3BGRL3, SH3GL2, SH3GLB2, SIRPA, SIRT2, SKP1, SLC12A5, SLC17A7, SLC1A2, SLC1A3, SLC25A11, SLC25A12, SLC25A22, SLC25A3, SLC25A6, SLC3A2, SLC4A4, SLC8A2, SNAP25, SNAP91, SNCA, SNCG, SOD1, SOD2, SPTAN1, SPTBN1, SRI, ST13, STIP1, STMN1, STX1B, STXBP1, SUCLA2, SUCLG1, SULT4A1, SV2A, SV2B, SYN1, SYN3, SYNGR1, SYP, SYT1, TAGLN3, TALDO1, TBCB, TCP1, TF, THY1, TKT, TLN2, TMOD2, TMSB10, TNR, TOMM70, TPI1, TPM3, TPPP, TPT1, TRIM2, TSC22D1, TUBA1B, TUBB, TUFM, TXN, UBA1, UBC, UBE2D3, UBE2N, UBE2V1, UCHL1, UQCRC1, UQCRC2, UQCRQ, USP5, VAMP2, VAPA, VCAN, VCP, VDAC1, VDAC2, VPS13C, VPS35, VSNL1, WASF1, WDR1, XRCC5, YWHAE
